Paper: PMC13633681
Gene lists read by software from the paper's tables and supplementary files (Rummagene). Names were converted to human gene symbols, whatever the organism studied; row order is not kept.

Column: rbag162_supplementary_data.docx-3-Genes
Genes (9): ITGA2 RUNX2 LAMC2 GAPDH BGLAP RELN ITGB3 LAMB3 SPP1
